Paper: PMC12804750 (part 1 of 2)
Source: Rummagene, which extracts columns of genes from supplementary tables. Genes are given as human symbols even where the study used another organism, and not in the table's order.

Column: 41467_2025_67238_MOESM6_ESM.xlsx-Supplementary_Data_4-Unnamed_14; 41467_2025_67238_MOESM8_ESM.xlsx-Supplementary_Data_6-Unnamed_2; 41467_2025_67238_MOESM23_ESM.xlsx-Source_data_FigS2B-proteion
Genes (1852): AP1G2 MDH1 OMG PDZD2 S100A14 GFRAL TG LEFTY2 LYPD3 IFNGR1 CHCHD10 ENTR1 ADAM12 FXYD5 ADD1 GPRC5C WARS1 GIMAP8 SOD2 ECI2 SHMT1 GAL TINAGL1 C4BPB CES1 NBL1 TBCA NCR1 CXCL17 LRP1 NAP1L4 MEGF9 CD164 CLEC4C NT5E ENPP5 NCR3LG1 REG4 SULT1A1 C1orf116 CNTN3 FTCD COL28A1 LEPR DNAJA4 CD101 DYNLT1 CNTNAP4 DXO FUT1 CBLN4 SEPTIN3 GZMH RAB6A EEF1D ITGAM CCL27 ATRN IL1RAP FGF23 SV2A CRACR2A CDNF PYY MMP1 ESAM SHPK TNN EPHA2 SERPINA5 NEDD4L HAVCR2 CTSL HLA-E LAYN C2 BMPER TREH ACADM PSME1 HLA-A SPINT3 PSMG3 FCRL1 CKAP4 IL17C ART3 FABP5 S100A16 SFTPA2 ECHS1 ACY3 TIMP4 CES3 HSPG2 CPQ CCN2 SPINT2 CD5 EPS8L2 REG3A GNLY NHLRC3 APOH KIR3DL2 S100A4 RABEPK FCRL5 MIA BLMH CGREF1 REG1B ADM KLK7 ABHD14B IFIT3 TNFRSF10B IL22 AHCY CCL15 LTA4H CD160 ARL2BP AAMDC OSM B4GALT1 FUS PRG3 SPTLC1 THOP1 PLAUR ORM1 VASH1 SDCCAG8 GZMB GZMA EPO RASSF2 GP1BA ZBTB16 EGFR CLEC4G LILRA5 ACVRL1 MUC13 FCN1 SFRP1 EGF SUOX SERPINB1 TNFRSF4 RBP5 TXNDC5 LIFR FUT8 SIRT2 KLRB1 MGMT KLRF1 KRT19 BTD VSIG10L PCBD1 BPIFB1 GRN TMPRSS11D DHRS4L2 SOST TTF2 FOLH1 CLGN EPHB6 CHMP6 VIT EIF2AK2 ANGPT1 EVI5 FAM3D NID1 MMP10 BRDT SMPD3 CCN3 FAM13A PLG CD58 FASLG KLK4 DNM3 DPP10 ITGB5 BGN CXCL8 WNT9A IGSF3 DPP6 MYL3 GSTA3 RNF43 CRNN LIPF KIFBP INHBC CCNE1 BRSK2 BIN2 BTN2A1 AGER IDI2 SCRG1 AKR7L PNLIPRP2 TNFSF8 ERP44 HEG1 IL10RB PTPRH SUSD5 HSPA2 NTRK3 NFATC1 SNX5 SELL TNFRSF8 DAAM1 PARP1 FABP2 LRRC37A2 AOC3 ANXA3 SLC39A5 SPON1 IGF1R ADAM23 CNTN5 LACRT SIAE WFDC12 CFB FES CCS LY75 PCDH12 MCFD2 EPCAM REG1A CD28 GATD3 MTUS1 HBQ1 CDK5RAP3 EFHD1 CTSO IL1RN FADD NAGPA CPB2 CTSH ITIH1 GIP CNDP1 SEMA3G CDH3 PDE5A SCGB1A1 CD83 LCP1 PRSS53 MFAP4 HGFAC LAIR1 ROR1 ADAMTSL5 NUB1 VSTM2L CEMIP2 NUCB2 CCL7 CPA1 DSCAM KIAA0319 GBP4 PGR CD300A PXN SERPINA11 ALDH5A1 IL10RA SCPEP1 LRPAP1 LAMP3 TYMP KYNU CXCL9 SNX15 IL13 CDKN2D PF4 AHSP OGA GCHFR SPRR3 FBLN2 FAM3C CD200 VEGFC CTSV TNFAIP8 LAMP1 GHRL TXLNA RBP1 LXN PODXL2 MECR KLK13 LGALS1 CASP7 DBI AFAP1 KLKB1 USP8 C9 PCDH17 ADAMTSL4 HYOU1 ANGPTL2 RSPO3 DCC GPC5 DNAJC6 PLCB2 KIR2DS4 CD40LG CA5A TP53INP1 SDC1 LGALS3 CCL11 HYAL1 TGOLN2 WIF1 PLB1 APOA1 KAZN FCGR2B BSG ROBO2 MYBPC1 GPIHBP1 EXTL1 MCEMP1 NT5C SMAD5 AOC1 LILRB4 WASF1 GNE CFHR2 SCARB2 CDH2 GP1BB HRG WWP2 THBS2 ITIH5 PRKAB1 KDR TNFRSF13B EPHA1 SMPD1 SLITRK1 THY1 CDH1 CST3 CDHR1 NOTCH2 ISM1 RPA2 MBL2 LECT2 KIR2DL2 GGT5 TRIM5 NAA80 ICAM3 HBEGF NRGN ADAMTSL2 POMC COL2A1 CRHBP PCARE SPINK2 ALCAM ACP6 PGF LCN15 CD4 INPP5D HDGFL2 BDNF H2AP IL18 PLXDC2 TNFRSF1B TDRKH THSD1 C1QTNF9 F11 MB GOLGA3 TNFSF13 GM2A PSAP KIT ICAM5 COL4A1 MAN1A2 VSNL1 ATP5IF1 IGSF8 IL1B SPINK6 LGALS3BP GRP TEX101 APBB1IP SMOC2 AIF1L WAS IL1R1 CRYBB1 CCL26 EFCAB14 PSAPL1 CLU PDGFA PLXNB2 TCN2 ECE1 GFAP SMAD3 PI16 THPO RET GSR HNMT TPP1 KLK8 ENTPD2 SCARA5 PRAP1 CCL24 ITIH4 MSR1 CDA STC1 NPTX1 S100A11 CPB1 FIS1 PCDH7 CCDC80 CD79B IGFBP3 YOD1 MATN2 TSPAN8 FNDC1 C1QA SNCG MYOM3 WFIKKN2 ITGA6 CST5 AGR2 RAB27B F13B SUSD1 BOC RTN4IP1 CHRDL2 RNF149 MSMB CLEC5A CD177 MSLN REN PCDH1 CLEC3B EZR RP2 MFAP5 PRG2 IL19 ARHGEF10 SIGLEC9 CA4 TNFRSF11A TCTN3 EPHB4 CSDE1 SPP1 REG3G NPPB AARSD1 PSG1 BTN1A1 ADGRB3 VAMP8 ATP6V1G2 VCAM1 ROBO4 OMD LRP11 TOR1AIP1 IFI30 SFRP4 MOCS2 SERPING1 C1R CA13 TBC1D17 SUMF2 TXNDC15 TIMP3 CALCOCO1 MEP1B TOP1 ASRGL1 IFNL1 CD72 SNAP25 CSPG4 FOXO1 CXCL3 F9 IL13RA1 ASAH1 SLC39A14 TFRC PRDX5 CHGA NAGA CTSF VWC2 SIL1 ADGRE5 GNPDA2 ADA PSRC1 CDHR2 PRSS22 GRK5 PRSS8 ADGRE2 RNASET2 STX3 CDH23 MRC1 CD22 OGN CRTAM MANSC1 IL1R2 METAP2 APOF PEAR1 TNFRSF10A CACYBP PDZK1 IDS CGA CHLSN TGFB1 PLXDC1 RBP7 APOBR MAMDC2 CSF2 TREML1 BCAT1 PAXX MXRA8 MVK COL15A1 DRC8 DDI2 TMPRSS5 CLIP2 PON3 ADGRG1 EPPK1 EDIL3 SPRY2 PHACTR2 SNX9 PCDH9 TP53I3 SEMA4D EDN1 SFTPD DNER SETMAR CTBS COL3A1 ITGBL1 SERPINB6 PTPRF SLAMF8 TFF2 NIT1 GGCT ADGRD1 CPM RETN TIGAR IGDCC4 EFEMP1 CA9 AMN DOCK9 TCN1 DNAJB6 FGA CNPY4 PVALB CABP2 LYZL2 APOD CERT1 CPPED1 PGLYRP2 ERBB4 TMEM25 APOC1 KAZALD1 IL18BP ENAH SNX2 BMP4 GIPC2 RNASE4 LTBP2 SCGB3A2 NCAM1 CDON ANG CLEC4A ASPSCR1 RNF5 LILRA3 ADAMTS4 GAST PTPRB DDC CA11 HDGF NPTXR GGT1 PAM NRP1 BAG3 FABP1 NTF3 PSCA FABP4 NID2 ITGAV SIGLEC8 LILRB5 CRIP2 ACAA1 ESYT2 SCARF1 LILRB2 TPK1 SIRPA LAG3 RIGI DYNLT3 DKK4 RALB A1BG DTD1 ISLR2 CFHR4 ANGPTL7 AXL NPL IL36G HJV BMP6 VGF RNASE6 LILRA2 BCAN IL17RA C1QTNF1 KLK1 CEACAM19 ALPP KRT5 C1S TNFRSF13C JAM3 SUGP1 LAIR2 APOA4 APOE COMP FABP6 COMT MEGF11 PODXL ENTPD6 PSPN CD163 SORD TGFBR2 CD86 CR1 PAEP CREG1 PPP3R1 PTPRC IL7R GALNT7 SHBG CCL22 PPBP SELE LY9 ACRBP ARHGAP1 LAMB1 LCN2 GYS1 MRI1 BECN1 NAPRT ACRV1 ITGB6 INSL3 LYPD8 GABARAP FETUB MTHFSD GALNT5 VSIG4 PTH1R EIF4G3 CD209 PGLYRP4 HMCN2 PADI2 ZNRD2 APRT QPCT KITLG LACTB2 DNAJC21 CAMKK1 DDR1 PDCD5 NENF TFPI2 CD276 PRRT3 MCEE BST2 AGXT CRYGD NCAN LSP1 SKAP1 VWA1 GIMAP7 PDIA4 FCER2 COL1A1 CSNK2A1 B3GNT7 ELN F2R LRG1 CLEC10A CPVL CA3 SLURP1 ANPEP C5 CXCL1 MST1 CHL1 TNFSF13B DPP4 VNN2 IGF2R GOT1 S100P CDH5 COL18A1 CELA2A FBP1 CD99 KLK14 ITGAL CPA2 QDPR LHPP S100A12 CCL3 VEGFA DLL1 CR2 CTSC CTSD TBC1D23 SOD1 SAT2 SUMF1 THTPA IPCEF1 UXS1 PRR4 MCTS1 CFD IL22RA1 CD27 IGFBPL1 MET NCAM2 ITM2A CRYM PAPPA SERPINA1 HLA-DRA PER3 MMP9 GC ERN1 OSTN TSHB KEL PDCD1LG2 SIT1 ALDH3A1 LRRC25 ANGPTL4 PTS MAN2B2 PON2 SDC4 PRKAR1A PECAM1 TFPI HSD11B1 PALM2AKAP2 TACSTD2 VSIR SELPLG FCRL6 AGRP TNF CD274 CCN1 RNASE3 HSPA1A CXCL10 MASP1 SLAMF6 NOTCH1 TMSB10 NEDD9 SORT1 ADAMTS8 MEPE NINJ1 CRISP3 PROK1 RELB L1CAM ACP5 ENPP2 TNFRSF21 EPHA4 FCRL3 APP EDAR FBN2 CNTN2 SERPINF1 ELAC1 SIRPB1 CLIC5 BID CRYZL1 GPNMB COL24A1 STX7 FGFBP2 PROC OSMR FGFBP1 GSTM4 CTHRC1 GSN XPNPEP2 SELENOP CEACAM6 ENPP6 SPARCL1 CHI3L1 SIGLEC5 TIE1 CLUL1 FCGR3B PRTN3 PPP1R12A TNFRSF10C PLAU PLA2G2A SPOCK1 PGLYRP1 HMOX2 FRZB SERPINH1 ECM1 ODAM CCL5 IL12B CTRC CXCL16 OCLN CPXM1 ADGRG2 LSM8 ARB2A LY6D AHSG RNASE1 CCL2 RELT TIMP2 HSPB1 CCL23 CTSZ PXDNL SAXO6 ASGR2 TXNL1 SERPINB8 SUSD4 LPCAT2 SERPINC1 C19orf12 CLEC1B CCER2 ARG1 TNC FCRL2 LPO DKKL1 RGS8 IL6 NADK ACE2 TMEM106A CALCA PCDHB15 FGFR4 PDIA5 TIGIT FAM3B MME CDK1 PTGR1 SGSH CELSR2 KLK10 C3 FSHB TGFB2 SDHB RGMA MANSC4 BRK1 SERPINF2 MMP3 DLL4 DPP7 CANT1 CEACAM5 AREG CALCOCO2 CXCL14 SULT2A1 LRRC59 NPPC SLAMF1 PSMD9 GIPC3 B4GAT1 MDGA1 SEZ6L2 XCL1 MTDH CRTAC1 AKR1C4 VWC2L FUCA1 HIP1R ADAMTS13 TST PZP AMY2B NPTX2 IL20RB PTPRM ADAM9 KLK11 CNTN4 IL15 MAPRE3 MMUT ICA1 STAU1 RIDA TGFBI ICAM4 PLAT GAS6 PRSS2 SPARC EPHX2 EREG CLEC12A QSOX1 SPINK8 ACHE TNFRSF17 IGSF21 IFNGR2 LGALS8 DSG3 HS3ST3B1 IL5RA ZBTB17 C1QTNF5 ADAM22 S100A13 ANXA5 EGFLAM GPR15LG GART MILR1 DSG4 ANXA1 ARSB CLEC4M B2M RSPO1 C1orf56 PLA2G10 TMEM132A IL6R COQ7 CALCB PRTG UBE2L6 BPIFA2 CD70 SIGLEC10 SSC5D CA2 MLN PACS2 SERPINA9 NOS1 CASP8 PKN3 KIRREL2 YAP1 F7 NOMO1 OLR1 GP5 SELP CTSE NFATC3 CDH6 LAMA4 MAPK9 ARFIP1 FGF21 ADGRV1 HSD17B14 IFNLR1 GSTP1 HPCAL1 CPXM2 GCNT1 PRSS27 SDK2 BPIFB2 APCS IL18RAP BTC FGF2 THBS4 VSIG2 STAB2 WFDC2 ENO2 CD34 AMBP DDAH1 CCL19 CA6 NECTIN1 TRIM24 BCAM GGH CDH15 INHBB PRCP TRIAP1 SIGLEC1 SNAP29 CCN5 CALB1 ULBP2 NCF2 CLEC1A KHK HCLS1 GPHA2 PKLR PRELP CD248 TIMP1 GP6 CCN4 IGHMBP2 UROS MUC2 TRIM58 PAMR1 TLR3 CRTAP APOM GPA33 NEXN PSIP1 CRISP2 C7 FHIT ACYP1 FABP3 CAPS KLK3 TREM2 FCAR FST RUVBL1 COL9A1 ICAM2 ADAM8 MAP4K5 HAVCR1 PEPD CACNB1 RTN4R DIPK2B PIGR IL4R AHNAK2 PPCDC CD55 NAAA CLEC6A MAX RRM2B TNFSF10 SPESP1 ITPA ANGPTL1 KIR2DL3 SLC16A1 ERBB2 SAA4 UBAC1 TTR ATXN3 SWAP70 OMP ITPR1 AMOT CEP20 SOD3 VASN LPA SIGLEC7 CA12 GBP2 AIF1 ACY1 PROCR LPL MSRA ELOA NUDT16 HGF CD109 ITGA11 NPC2 FKBP5 BMP10 IL32 C1RL PARK7 MUC16 GLRX COCH GPC1 FCER1A KYAT1 KDM3A SEPTIN8 OLFM4 TYRP1 CD80 CCL4 KLRK1 IL3RA ADA2 LILRB1 IL2RA ROBO1 F12 FKBP14 TIMM10 SHISA5 GNPDA1 VNN1 CARHSP1 CEACAM8 MMP12 PDCD1 TF BCL2L15 ECHDC3 ABO TLR1 EHBP1 NUMB NECTIN2 PRTFDC1 ICAM1 LBP MEP1A CEACAM3 IDO1 CDH17 CCL17 UPB1 ASPN IL34 SCG3 EFNB2 FAP GUCA2A GLRX5 CCL21 PLA2G7 CHIT1 MFGE8 CBLIF SIGLEC6 GOLM2 SERPINE2 GDF2 VEGFB SMOC1 ANGPT2 DMP1 IL12RB1 MERTK AMPD3 PRKG1 PFKFB2 GDF15 OBP2B RARRES2 PNLIPRP1 SEMA7A LATS1 MTSS2 ENDOU ARHGEF5 TMED8 GHR MAPKAPK2 FCRLB CSF2RB APPL2 LILRA6 PTPRN2 COLEC12 HNRNPUL1 GKN1 DCXR PDGFRB LGALS9 CD300LG CSF1 CASP10 DSC2 FLT3LG CDSN LTB CSF3R TNFRSF12A TPSAB1 SESTD1 PIK3IP1 IDUA TRIM40 IMPA1 TNFRSF19 NFKBIE CEACAM1 CILP ASS1 CHGB SNED1 APOL1 GBP1 CPA4 ANXA2 PNLIP CD207 LMOD1 LUZP2 ACOX1 CEP112 SLITRK2 CSF3 HBZ NHERF2 SERPINA4 FGF5 CCL16 ITIH3 CNTNAP2 NFKB1 LTBP3 FGFR2 TRDMT1 CFP CD5L APEX1 VAT1 PM20D1 SERPINE1 SH3GLB2 CCL28 FAS PDCD6 CLSTN3 OSCAR IL17RB DKK1 NME3 EFNA1 CD74 DYNC1H1 CD40 ATXN10 CASP9 SERPINA3 GFRA2 MIF WFIKKN1 CD226 CASP3 NUDT2 RECK MAMDC4 DCTPP1 HEXIM1 C6orf58 HS6ST1 CD14 TOP2B ADGRF5 CXCL5 LYVE1 KRT18 CLPS SCGN IL1A CD1C CD38 MMP7 GDNF BST1 PDGFB PHYKPL ZBP1 GPR37 VSIG10 CDKN1A RNASE10 FOLR2 ATOX1 FAM20A PON1 SPINK4 FAM171B MYOC CD69 CD46 CD2AP DLK1 IL7 CRIPTO TNFSF12 SPINK1 ENG ART5 CD33 PSTPIP2 EGFL7 NELL1 CASP4 BTN3A2 SRPK2 LGMN MARCO LDLR CCDC134 CYTL1 AMY2A IL6ST NPY NAGK SFTPA1 MZB1 ACADSB PTH AZU1 ZP3 F3 IL15RA VWF NRCAM LRIG1 HAO1 GALNT10 ITGB1 EIF2AK3 FOLR3 TNFSF11 SPINT1 CBS DNPEP PKD2 SMNDC1 CFH HMOX1 ICOSLG TACC3 CXCL11 ASGR1 CD63 CETN3 ARHGAP25 DDHD2 PDGFRA NT5C3A PMM2 RARRES1 GLO1 AFP CCL14 ITGB2 MOG PTPRS PNMA1 CNTN1 HEPACAM2 CFI RAB44 CTRL PYDC1 IMMT TFF3 SLITRK6 HRC PADI4 PLA2G1B ACP1 CD7 SNAP23 STX8 DPEP2 CLC DNMBP LMNB1 GALNT2 BLNK TP53BP1 CD300C NELL2 PINLYP DPEP1 COL6A3 GGACT ERMAP HDDC2 OPTC ADIPOQ IL17D CSF1R MRPL58 SEMA3F CEACAM20 FNTA MATN3 PKD1 INSL5 NT5C1A GASK1A UNC79 ITGA5 NFASC MDK CD300E LZTFL1 PTGDS PTPRZ1 EGLN1 PRKRA PILRA CASC3 CD6 PTP4A3 DAPP1 LCAT KLK6 CASP1 F2 GALNT3 CCL8 SERPINI2 PTX3 GAS2 DRAXIN SCRN1 SRP14 CD244 CHAD SEMA4C LGALS4 DDT CPE DAPK2 VCAN CTSB DNPH1 ADGRE1 EHD3 GFRA3 HPGDS SH3BP1 CSTB L3HYPDH PGD DBH TBL1X MELTF AFM FCGR2A FGF19 TAX1BP1 JAM2 CD84 SERPINA6 TNR PVR PI3 CLEC4D ST3GAL1 MAP2 ITGB7 PLA2G15 SAMD9L IL16 EIF4G1 TFF1 THBD FKBP1B CACNB3 KLRD1 PTN GSTT2B CD164L2 HPSE CCL25 PDGFC RBPMS2 PENK ZFYVE19 CIRBP PALM WASHC3 TGFA LTA CXADR PAFAH1B3 CTRB1 RTBDN MPI ACE CLEC11A FLT1 MMP13 ARSA TNFRSF11B GP2 OPLAH CD36 TYRO3 DTX3 ADAMTS16 TREML2 NMI UMOD VEGFD CRELD1 C8B CCL18 CEACAM16 ENO3 IGSF9 IQGAP2 PCSK9 TPMT SRPX TLR4 CCL13 CLEC7A ADAM15 WASF3 FGL1 SCGB3A1 NRP2 VAMP5 MAD1L1 DKK3 ASAH2 CLTA BCL2L11 TMPRSS15 GRHPR DPT NPHS1 CLSPN CLMP FSTL1 CCDC50 ZNRF4 IL36R CDHR5 PECR VMO1 FURIN IFNAR1 SUSD2 PEBP1 CD59 SLC51B TNFRSF9 SSC4D CA14 CPOX ACTN2 TNFSF14 COL5A1 PCSK7 TNFRSF6B TNFRSF14 GUSB BCHE ESM1 MEGF10 CDCP1 GFRA1 CELA3A SERPINB9 FXN DCBLD2 GLB1 FCAMR PLTP SERPIND1 SPON2 IL10 SCN4B DSG2 C1QL2 DNM1 FOLR1 HEPH CRIM1 POSTN ACAN CHAC2 FN1 WFDC1 ANGPTL3 OXT ALPI FCN2 HSBP1 CASP2 KLK12 CEP85 NECTIN4 FGFBP3 SCARF2 PPP1R14A LBR MCAM LRRC38 AMIGO2 TNXB F10 MPIG6B GLT8D2 TGM2 AGRN CEACAM21 FLRT2 IL17F CD300LF CAPG LRTM2 PIBF1 SERPINI1 CRELD2 TAFA5 ENTPD5 PLXNA4 IL18R1 SMPDL3A FGR CD99L2 PROS1 MMP8 ATRAID PTPRK ERBB3 CD8A TIMD4 CXCL12 ADAMTS15 PBLD CAT SORCS2 CRYBB2 MPO INSR PPY TEK VSTM1 GMPR CA1 IL31RA IGFBP7 HSDL2 RAB2B FLT4 RLN2 ENPP7 GSTA1 UROD NMNAT1 PSME2 APOA2 TGFBR3 CX3CL1 TCL1A KLB LONP1 KIR3DL1 ADH1B IL33R CST6 SERPINA12 BGLAP FUOM SPINK5 CYB5R2 CUZD1 DGCR6 LRRN1 PRND TSPAN1 SBSN HMBS FABP9 LTBR CRH ST6GAL1 ITGA2 SPAG1 CD48 ADH4 CFHR5 CD302 CLSTN2 SSNA1 ARHGAP5 SLAMF7 SCLY NXPH3 NPDC1 RBKS CXCL6 CD200R1 AGT SEZ6L CST7 NCS1 PIK3AP1 BOLA1 PRDX6 CLEC14A DUSP29 M6PR KLK15 RGMB CHCHD6 EDDM3B GRIK2 TPSD1 PILRB PSMG4

Column: 41467_2025_67238_MOESM10_ESM.xlsx-Supplementary_Data_8-Unnamed_2; 41467_2025_67238_MOESM10_ESM.xlsx-Supplementary_Data_8-Unnamed_5
Genes (524): IGF2R SPINK5 PON2 CD70 WFIKKN2 CA14 FCRL3 SIGLEC10 ANGPTL4 SPINT1 TREH SLAMF7 TIMP3 FCN1 LGALS9 FCRL2 LRRN1 XCL1 IDUA LY75 C8B VCAN VEGFA POMC FOLR3 TCTN3 CCL5 CDHR1 CHGB TGOLN2 FCGR2A DPP4 GLRX5 CSF1R SSC4D IGSF8 COL2A1 CCL15 DHRS4L2 MOCS2 FCN2 MAX ROR1 CCL24 CTSB MDH1 FN1 LSP1 SAT2 MMP1 DPEP1 ADAM22 CD38 TSPAN8 JAM3 CD244 SIGLEC7 CTSH FAM3B CD300A C7 IL17RA QSOX1 AOC3 ROBO1 IL12RB1 DBI A1BG CD79B LAYN FGF2 SLAMF6 SPAG1 SERPINA11 FBN2 MMP3 LEFTY2 COQ7 PRSS53 CXCL6 F12 CHI3L1 MCAM TBCA PDCD5 CPXM1 CD33 NAPRT RET LILRB4 IL1R2 TLR3 CASP7 FCAR SPON2 IGFBP3 ADAM8 SPINK8 KLKB1 PAMR1 PBLD TBC1D17 CD58 COCH CLEC4D ENPP5 PROK1 IL18 DRAXIN SELL CD109 EGF AGT GSTT2B TXNDC15 ARSA CXCL1 TNN PODXL2 CRISP2 ASGR1 FGL1 NMI FCRL6 CTSE PROCR CNTN2 APOM LRRC37A2 LHPP PALM CLEC12A SHMT1 LILRA6 FGFBP2 DNAJA4 PSAPL1 PLTP SAXO6 SPARCL1 DXO THTPA GGACT MFGE8 PM20D1 CDH6 LAIR2 PLA2G2A SIGLEC8 BCHE FSTL1 CCS KIR3DL1 ACE CPB2 CDNF ITGAL MDGA1 PRR4 KLK12 PECR ICOSLG WASF3 SERPINE1 KLRK1 PRKAB1 SCG3 OSCAR KLK7 TNXB KLK14 HSDL2 SCARA5 DBH MTHFSD ABO CD59 LRRC25 MANSC4 EGLN1 PLA2G15 TBC1D23 ANPEP INPP5D CD160 DNPH1 PINLYP EPPK1 OBP2B SNCG RLN2 PEPD CACYBP CA6 SIRPB1 PCDH12 GOLGA3 CD300C CRISP3 BRSK2 RNASE6 SIGLEC5 IFNGR1 SERPINA12 TMEM132A CD80 CD72 GIMAP7 SH3BP1 CES1 FCER2 SMPDL3A NRCAM CLEC10A PDGFRB ADAM23 CCL23 HDDC2 VMO1 PILRA IL33R HMOX2 CCL14 IDI2 MILR1 CXCL5 TNFRSF21 PVR GGT1 AARSD1 TCN2 NUCB2 GIPC3 CCL16 MECR VSTM1 PARK7 PILRB CSF2RB KIR2DS4 TP53I3 RECK SH3GLB2 ECI2 NCAM2 ZP3 FLRT2 LILRA2 FGFR4 PDCD6 IL6R RNF149 SUSD2 SDK2 CD164L2 FIS1 DKKL1 IL12B LRP11 GALNT5 CGREF1 CD274 SPINK1 SCN4B BTD SFTPA2 NT5E LILRB2 SMOC2 STX7 LTB AMPD3 RNASET2 COLEC12 PVALB CEACAM21 IL18R1 LRIG1 DNAJC21 ADA CDA CD209 GHR MGMT KLK10 CD14 HLA-A HSD17B14 VSIG10 IFI30 IL17D TGFA SPINK2 TYRO3 MSLN ITPA FGFBP3 TNFRSF10A ACP6 QDPR ARHGEF5 PDIA5 DKK3 TNFSF14 NID2 PCBD1 ARFIP1 CCDC134 KLB ATXN3 FCRLB CHL1 APEX1 CPPED1 CR1 SERPINI1 C4BPB DLK1 TPMT SAMD9L TLR1 SERPINB8 LGALS1 UROD HBZ DSG2 ITGB2 CNTNAP2 VNN2 C1QTNF9 IL4R PPP1R14A FCRL5 CETN3 MST1 IL5RA CCL3 HS3ST3B1 S100A11 EHBP1 CTSZ OGN PDIA4 LTBR SFTPD PGLYRP4 CRELD1 ITGA2 BTN3A2 OSMR COMT CHIT1 ACVRL1 GLRX VNN1 IL17RB ARG1 NFKB1 SPINK4 LY9 BST1 CAMKK1 CLUL1 MLN EVI5 CANT1 PCDH9 GBP4 CPVL CLEC7A CD40 PSCA PAEP CHMP6 GM2A PRDX6 CHCHD6 NAAA GSTA1 IFNGR2 TDRKH FAM3D PNLIPRP2 TNFRSF10C AFAP1 BTC RNASE4 GPIHBP1 BLMH SPINK6 RASSF2 CTSC AP1G2 PHACTR2 SORCS2 DDHD2 VWC2 BMP6 NUDT2 CD177 RPA2 MPI IDO1 GNLY IL1RAP PSMG4 KHK SWAP70 CST5 AGER MAN2B2 LAMP3 HMCN2 MEP1B CDHR5 B3GNT7 AAMDC LPA CD5 SSC5D GALNT10 NRP2 TTF2 CD276 TRIM5 IFNAR1 ENTPD5 IL2RA HSBP1 HSPB1 LRG1 HDGF CD300LF SHISA5 LTBP2 SIRPA TPK1 WWP2 ULBP2 WFDC12 ASGR2 CD200R1 MIF PSMD9 PON1 CYTL1 ADAM15 CD101 FGF5 SERPING1 CA5A EHD3 CDH15 LAIR1 PTGR1 GPR37 SCARF2 MIA KYNU MRI1 PDCD1LG2 FGR MATN3 SGSH DDR1 TNFRSF10B CELSR2 CD55 ATRN DRC8 TPSAB1 AMY2B LGALS3 CRHBP CTRC CLGN PPCDC RELT FAM171B HPGDS CAPG ENPP7 GZMH LTBP3 TNFRSF17 CPXM2 SERPINA4 TIGIT CRIPTO TGFB2 TFRC NAGA ICAM5 CLSTN3 MSMB LCN15 THSD1 LAMB1 F10 CDON KLRD1 GIMAP8 EXTL1 ITGB7 TMPRSS5 CA13 IL34 F7 ECHDC3 NHLRC3 MAPKAPK2 IL10RB CTBS ACP5 ZFYVE19 CST7 CSTB C1QA FRZB HGF SCPEP1 CD48 CCL4 ASAH1

Column: 41467_2025_67238_MOESM11_ESM.xlsx-Supplementary_Data_9-Unnamed_2; 41467_2025_67238_MOESM11_ESM.xlsx-Supplementary_Data_9-Unnamed_5
Genes (186): CD8A BTN3A2 CCL16 SIRPB1 IL18R1 MATN3 CD48 IL7R PCSK7 SUSD4 ADAM8 GGACT LILRB5 CTSE CR1 FCRL5 ECM1 SUSD2 MGMT CHIT1 CA5A IFNGR2 CES1 DKK3 ASRGL1 GSTT2B SSC5D SFTPA2 TGFBI QDPR SMPDL3A QSOX1 CD55 VSTM1 AFAP1 SAT2 RNASET2 NFASC MATN2 SIGLEC10 TCTN3 THTPA IL33R MIA GZMB CTSB PDCD6 TPSAB1 PGLYRP2 AAMDC MDGA1 ACP6 HNMT LILRB1 ASAH1 IL10RB ZFYVE19 PILRB CD300C IL31RA TFPI KLK10 HLA-A AHSG TLR1 DDR1 PON2 IL12RB1 NAAA DXO MAN2B2 NUDT2 FBP1 CRELD1 CTBS GLRX KIR2DS4 C7 VNN2 CEACAM21 FXYD5 SIGLEC1 LILRA5 PVR HDDC2 CEACAM1 FCAR PLTP CFHR2 TCN2 C1QTNF9 LGALS9 FGFR4 PLB1 VCAN DRC8 FUT8 SHMT1 SPARCL1 ARHGEF5 COMT ALPP GAS6 ABO VMO1 LY9 ANXA2 ATXN3 MST1 CLEC4C PAM IDUA KLRD1 PSCA TBC1D17 CAPG SIGLEC9 CGREF1 TP53I3 CD33 PRSS53 CLEC12A TMEM25 ASGR2 CLEC7A ENPP5 PLA2G2A IL6R CST7 RARRES1 SGSH PROCR RET PTGR1 LGALS8 CPB2 IL17RA LGALS3 SIRPA ITGA2 NUCB2 CTSH ADA LAIR1 TDRKH SNX15 ACP5 LY75 TRIM5 CTSC HSPB1 HDGF ENTPD5 IGFBP3 SPAG1 ADAM15 LRRC37A2 TSPAN8 SMPD1 PBLD FOLR3 GHR LRIG1 LTBP3 C8B TXNDC15 FBN2 DAPK2 ACP1 FCRL1 MSLN KLKB1 KIR3DL1 GM2A CCS ZP3 KLRK1 ITPA CD14 MTHFSD BST1 FCGR2A LILRA2 SERPINA3 IL1RAP TOR1AIP1

Column: 41467_2025_67238_MOESM13_ESM.xlsx-Supplementary_Data_11-Unnamed_2
Genes (152): LAYN ANGPTL3 PER3 CFHR5 M6PR PRSS53 TMEM25 PTN ASGR1 AMY2A SUSD2 GCNT1 HGFAC CA4 TSPAN8 CDH6 SMOC1 KYAT1 ECM1 SERPING1 AMY2B IL34 COMT MMP12 LRRC37A2 MDGA1 THOP1 IL6R CXCL9 CELSR2 MST1 DLK1 PAM DDR1 PKLR CD33 TNFSF12 TGFB1 ACE PVALB APOF CD7 HLA-DRA TIMD4 SV2A FN1 TNFRSF6B CLEC6A INPP5D VSIG10 AHSG AFAP1 ASRGL1 DKKL1 APOBR CGREF1 VNN2 APOM SEMA6C DXO FGF5 GRP FCGR2B ENPP5 OGN LILRA5 ADAM15 LMOD1 FES MET KIR2DS4 TACC3 C1S GLB1 HNMT EVI5 CD5 FGFR4 FABP2 CCL22 SSC4D MRC1 TNFRSF10B CD6 CPXM1 ICAM5 WARS1 TNFSF13 DNPH1 CD300LF APOE SLC27A4 TLR1 UROD SHMT1 SEMA3F SORT1 LTBR SHBG IL18R1 CNTN2 ICAM3 F11 SMPD1 IL12B VAMP8 FCRLB PDCD6 LPA INHBC CCS CD164L2 NAAA COL15A1 FURIN IL2RA IL7R ACP1 NELL1 PROCR BCAM PRSS27 BIN2 CD109 INHBB UBE2L6 PTPRB GALNT3 GIPC2 ABO BTN2A1 HDGF VSNL1 LY75 GAS6 PCSK9 CTSH CAPG CCN3 PSRC1 KIR3DL1 BGLAP CHMP1A CD200R1 PILRB NCR3LG1 SPON1 CEACAM1 FBP1 NCAN CD226 SPINK8
